Paper: PMC12235705
Gene lists read by software from the paper's tables and supplementary files (Rummagene). Names were converted to human gene symbols, whatever the organism studied; row order is not kept.

Column: pr4c00738_si_001.pdf-7-Unnamed_2
Genes (8): SETSIP GANAB PRDX2 FLNA EEF2 STIP1 GAPDH TXNDC17
